Paper: PMC11658452
Source: Rummagene, which extracts columns of genes from supplementary tables. Genes are given as human symbols even where the study used another organism, and not in the table's order.

Column: 12885_2024_Article_13332.nxml-Table_1-Gene_symbol
Genes (10): CDK1, MCM4, BRCA2, FEN1, POLD1, PLK1, BLM, BRCA1, PCNA, DNA2
